Paper: PMC5736944
Source: Rummagene, which extracts columns of genes from supplementary tables. Genes are given as human symbols even where the study used another organism, and not in the table's order.

Column: BMRI2017-6961786.nxml--Symbol
Caption: an additional group of genes related to the cell signaling processes as shown in **Table 5**SymbolPOSTNABCA1HMGA1IL1BDDR2CEBPBYARS
Genes (23): CCNA2 CD38 NR4A1 DDIT3 SMPD1 NRP1 CTSB FGF7 MST1R ZMAT3 PRNP TGFB1 SQSTM1 TNS3 ERN1 MYC CD24 EDNRA CEBPB JUN ETS1 NQO1 MYCN

Column: BMRI2017-6961786.nxml--Cell_signaling
Caption: an additional group of genes related to the cell signaling processes as shown in **Table 5**SymbolPOSTNABCA1HMGA1IL1BDDR2CEBPBYARS
Genes (7): DDR2 IL1B YARS1 ABCA1 POSTN HMGA1 CEBPB
